Paper: PMC8125961
Gene lists read by software from the paper's tables and supplementary files (Rummagene). Names were converted to human gene symbols, whatever the organism studied; row order is not kept.

Column: materials-14-02455.nxml--Group
Caption: 4.00 was defined [44], and other model parameters for each proportion are shown in **Table 6**  Compression constitutive parameters of CDP (concrete damaged plasticity) modelG1G2G3H1H2H3GH1GH2GH3
Genes (5): RLN2, BAG6, PRB3, GH1, GH2
